Paper: PMC10617773
Source: Rummagene, which extracts columns of genes from supplementary tables. Genes are given as human symbols even where the study used another organism, and not in the table's order.

Column: jci-133-162129-s189.xlsx-ST1_6-Unnamed_1
Caption: Supplemental table 1
Genes (985): AACS, ABCA9, ABCB7, ABCD3, ABCE1, ABCF1, ABCF2, ABCF3, ABR, ACACA, ACAD9, ACADM, ACADS, ACADVL, ACAT1, ACIN1, ACLY, ACO2, ACOT9, ACSF2, ACSL1, ACSL3, ACSL4, ACSL5, ACTA2, ADAR, ADNP, ADRM1, AFG2A, AFG3L2, AHCTF1, AHCY, AHCYL1, AHCYL2, AHSA1, AIFM1, AIMP2, AKAP1, AKR1A1, ALB, ALDH18A1, ALDH1A1, ALDH1A3, ALDH1B1, ALDH9A1, ALDOA, ALDOC, ALG5, ANKFY1, ANKRD17, ANP32B, ANP32D, ANP32E, ANXA7, AP1G1, AP2A1, AP2A2, AP2B1, AP2M1, AP3B1, APAF1, APBB1IP, APOBEC3H, APRT, ARAP1, ARCN1, ARF1, ARF6, ARFGAP2, ARGLU1, ARHGAP30, ARHGDIA, ARHGEF1, ARHGEF10L, ARHGEF6, ARPC1A, ARPC1B, ARPC2, ARRB2, ASCC3, ASNS, ASS1, ATIC, ATL3, ATP13A1, ATP2A1, ATP2B1, ATP6V1A, ATP6V1B1, ATP6V1B2, ATXN2, ATXN2L, BANF1, BAZ1A, BAZ1B, BCAT2, BIRC6, BLK, BLM, BLVRA, BRIX1, BTK, BZW1, C5AR1, CACTIN, CAD, CALR, CAMK2A, CAP1, CAPG, CAPRIN1, CAPZA2, CAPZB, CASP1, CBX3, CC2D1B, CCAR1, CCAR2, CCNT1, CCT3, CCT4, CCT6A, CCT6B, CCT7, CCT8, CDC37, CDC42, CDC73, CDK1, CDK2, CDK3, CELF1, CENPE, CENPV, CFL1, CFL2, CHD4, CHD5, CHD8, CHORDC1, CLIC1, CLIC4, CLINT1, CLPX, CLTC, CMAS, CMPK2, CNBP, CNN3, CNOT1, COPA, COPB1, COPG1, CORO1A, CORO1B, CORO7-PAM16, COTL1, COXFA4, CPS1, CPSF2, CS, CSDE1, CSK, CSNK1A1, CSTB, CTBP2, CTNND1, CTPS2, CUL1, CWC22, CYB5R1, CYFIP2, CYTH4, DAB2, DBT, DCAF13, DCAKD, DCP1A, DDOST, DDX1, DDX17, DDX18, DDX19A, DDX20, DDX21, DDX24, DDX27, DDX39A, DDX39B, DDX3X, DDX3Y, DDX46, DDX47, DDX5, DDX51, DDX54, DDX6, DENND4B, DENND4C, DERL1, DES, DGKZ, DHCR7, DHFR2, DHRS4L2, DHX15, DHX29, DHX30, DHX58, DHX9, DIDO1, DIMT1, DIS3, DLD, DNAJC11, DNM2, DNMT1, DNMT3A, DNMT3B, DNTTIP2, DOCK10, DOCK11, DOCK8, DOK1, DPYSL2, DRG2, DSP, DTX3L, DTYMK, DVL2, DVL3, DYNC1H1, ECPAS, EDC3, EDC4, EEF1A1, EEF1A2, EEF1G, EEF2, EEFSEC, EFHD2, EFTUD2, EHD4, EIF2AK2, EIF2S1, EIF2S2, EIF3A, EIF3B, EIF3C, EIF3D, EIF3G, EIF3H, EIF3I, EIF4A1, EIF4A3, EIF4G1, EIF4G2, EIF5A, EIF5A2, EIF5B, ELAVL1, ELOVL1, ELP1, ELP2, ELP3, ENO1, ENO2, ENO3, EP300, EP400, EPB41L2, ERBIN, ESD, ESF1, ETFA, ETFB, EVL, EWSR1, EXOSC10, EZR, FAM120C, FAR1, FARSB, FASN, FASTKD4, FBL, FBLL1, FEN1, FERMT3, FES, FKBP5, FKBP8, FLII, FMNL1, FMNL2, FMR1, FNDC3A, FNDC3B, FNIP2, FOXK1, FTSJ3, FUBP1, FUS, FXR1, FXR2, FYTTD1, G3BP1, G6PD, GABPA, GAK, GALK1, GANAB, GAPDH, GART, GBP2, GCN1, GDI1, GFM1, GFM2, GFPT1, GFPT2, GIGYF2, GLUD2, GLYR1, GMIP, GMPS, GNA12, GNA13, GNAI1, GNAI2, GNAI3, GNB1, GNB2, GNB4, GNL3, GPATCH8, GSK3A, GSPT1, GSPT2, GTF2I, GTPBP1, GTPBP4, HACD3, HADHA, HADHB, HBS1L, HCFC1, HCK, HCLS1, HDAC1, HDLBP, HELLS, HK2, HLTF, HNRNPA0, HNRNPA1, HNRNPA2B1, HNRNPA3, HNRNPAB, HNRNPC, HNRNPD, HNRNPF, HNRNPH1, HNRNPH2, HNRNPK, HNRNPLL, HNRNPM, HNRNPU, HNRNPUL1, HNRNPUL2, HPGDS, HS1BP3, HSD17B11, HSD17B13, HSD17B4, HSP90AA1, HSP90AB1, HSP90B1, HSPA1A, HSPA1L, HSPA2, HSPA4, HSPA5, HSPA8, HSPA9, HSPH1, HUWE1, IDH2, IDH3G, IFIT2, IGF2BP1, IGF2BP2, IGF2BP3, IKBKB, IKZF1, ILF3, IMMT, IMPDH2, INPP5D, IQGAP1, IQGAP2, IQSEC1, IQSEC2, IQSEC3, IRAK2, JMJD1C, KDELR1, KDELR3, KHDRBS1, KHDRBS3, KHSRP, KIF11, KIF23, KIF3A, KIF3B, KRI1, KRT14, KRT16, KRT18, KRT24, KRT5, KRT6B, KRT75, LAP3, LARP1, LARP4B, LASP1, LBR, LCP1, LDHB, LGALS14, LIG1, LIMA1, LIMD2, LIPA, LMNA, LMNB1, LONP1, LPXN, LRCH3, LRPPRC, LRRC40, LTN1, LUC7L3, LYN, MACF1, MALT1, MAP2K2, MAP2K3, MAP3K20, MARK2, MAT2A, MATR3, MBNL1, MBNL2, MBNL3, MBOAT7, MCCC1, MCM2, MCM3, MCM3AP, MCM4, MCM5, MCM6, MCM7, MED1, MEPCE, MFSD1, MKI67, MNDA, MORC2, MOV10, MPP1, MPST, MRI1, MRPS5, MSH2, MSH6, MSN, MTA1, MTA2, MTA3, MTDH, MTHFD1, MTHFD1L, MVP, MYADM, MYBBP1A, MYCBP2, MYH10, MYH9, MYO1C, MYO1D, MYO1E, MYO1F, MYO1G, MYO5A, MYO9B, NACA, NAMPT, NAT10, NCAPD2, NCAPH, NCF2, NCF4, NCKAP1L, NCOA5, NCOR1, NCOR2, NDUFA9, NEK6, NEMF, NFATC2, NFKB1, NFKB2, NIFK, NISCH, NMD3, NMRAL1, NNT, NOB1, NOL10, NOL9, NOLC1, NOMO1, NONO, NOP2, NOP56, NOP58, NOSIP, NR3C1, NSA2, NSF, NSUN2, NUB1, NUBP2, NUCLEOLIN, NUDC, NUDCD2, NUFIP2, NUMA1, NUP155, NUP188, NUP214, NUP50, NUP98, NVL, NXF1, OAS1, OAS3, OASL, OGDH, OGFR, OGT, OSBPL8, OVGP1, OXCT1, PA2G4, PABPC3, PAICS, PARK7, PARP1, PARP14, PARP3, PARP9, PCBP1, PCBP2, PCBP3, PCCA, PCK2, PCM1, PCNA, PCNT, PDCD11, PDHA1, PDHB, PDLIM5, PEX1, PEX11B, PFAS, PFKL, PFKP, PFN1, PGAM4, PGD, PHB2, PHGDH, PHPT1, PI4KA, PIK3AP1, PIK3R4, PITRM1, PKM, PKN1, PKP1, PLA2G4A, PLCG2, PLEC, PLEK, PLEKHA2, PLEKHM1, PLEKHO2, PLK2, PLS3, PNPT1, POGZ, POLD1, POLDIP2, POLDIP3, POLR2B, POR, PPIG, PPIL2, PPIP5K2, PPP1CA, PPP1CB, PPP1R18, PRDX1, PRDX4, PREP, PRKACA, PRKACB, PRKAR1A, PRKCA, PRKCB, PRKCD, PRKCQ, PRMT1, PRMT5, PRPF3, PRPF31, PRPF40A, PRPF6, PRPF8, PRPS1, PRRC2A, PRRC2C, PSAT1, PSMA5, PSMB10, PSMC1, PSMC2, PSMC5, PSMD14, PSMD3, PSMG2, PTBP1, PTBP2, PTBP3, PTGES3, PTK2B, PTPN6, PTPRC, PUM1, PWP2, PYCR2, PYGB, RAB11A, RAB11B, RAB14, RAB15, RAB1B, RAB3GAP2, RAB5A, RAB5C, RAB8A, RAB8B, RAC1, RACK1, RAD50, RAF1, RALY, RANBP2, RANBP3, RASSF2, RASSF4, RAVER1, RBBP6, RBM10, RBM14, RBM15, RBM22, RBM25, RBM28, RBM39, RBM47, RBMX, RBMXL1, RDX, RELA, RFC1, RHOA, RIF1, RIGI, RIPK1, RNF213, RNH1, RNMT, RNPEP, RPA1, RPAP1, RPL10A, RPL10L, RPL12, RPL13, RPL14, RPL18, RPL18A, RPL19, RPL22, RPL23, RPL23A, RPL24, RPL26, RPL27, RPL27A, RPL28, RPL29, RPL3, RPL30, RPL32, RPL34, RPL36A, RPL37A, RPL38, RPL4, RPL6, RPL7, RPL8, RPLP1, RPN1, RPN2, RPS11, RPS13, RPS14, RPS16, RPS2, RPS20, RPS23, RPS24, RPS25, RPS26, RPS27, RPS28, RPS3, RPS6, RPS6KA1, RPS6KA2, RPS6KA3, RPS7, RPS8, RPSA, RRAGB, RRAGC, RRAGD, RRBP1, RRM1, RSAD2, RSL1D1, RTCB, RUNX1, SACM1L, SAFB2, SAMD9L, SAMM50, SAMTOR, SBNO1, SDAD1, SDHA, SEC16A, SEC23B, SEC23IP, SEC31A, SEC61A1, SENP1, SENP3, SERBP1, SETD2, SF1, SF3A1, SF3B1, SF3B3, SFPQ, SFXN1, SGPL1, SH3GLB1, SHMT1, SHMT2, SLC16A1, SLC25A10, SLC25A22, SLC25A3, SLC25A4, SLC25A5, SLC75A1, SLC7A5, SLFN13, SLFN5, SLK, SLTM, SLU7, SMAD2, SMARCA1, SMARCA4, SMARCA5, SMARCAD1, SMC2, SMC4, SMCHD1, SMN1, SNAP29, SNAP47, SND1, SNIP1, SNRNP200, SNRNP40, SNRNP70, SNRPB, SNRPD3, SNRPN, SNX1, SNX2, SNX5, SOAT1, SON, SPEG, SPEN, SQOR, SQSTM1, SRM, SRP68, SRPRB, SRRM1, SRRM2, SRSF10, SRSF3, SRSF6, SRSF7, SSB, SSR4, SSRP1, ST13, STAP1, STAT1, STAT2, STAT3, STAT5A, STAT5B, STAT6, STK3, STK4, STT3A, STT3B, SUCLA2, SUCLG1, SUCLG2, SUGT1, SUMO1, SUMO3, SUN2, SYK, TAP1, TAP2, TARDBP, TARS2, TAX1BP1, TBC1D15, TBCB, TBK1, TBL3, TCERG1, TCOF1, TECR, TES, TET2, TFRC, TGM2, TGS1, THEMIS2, TIAL1, TIMM50, TIPRL, TKT, TLK1, TLN1, TLN2, TM9SF3, TMED10, TMEM205, TMEM209, TNFAIP2, TNFAIP3, TNS3, TOMM40, TOP2A, TPI1, TPP2, TRA2A, TRA2B, TRAF1, TRAFD1, TRAP1, TRIM25, TRIM28, TRIP12, TRIP13, TRMT2A, TRRAP, TSFM, TSR1, TTF2, TTK, TUBA1A, TUBA1C, TUBA4A, TUBA8, TUBB, TUBB4A, TUBB4B, TUBB6, TUFM, TWF2, U2AF1, U2AF1L4, U2AF2, U2SURP, UBA1, UBA2, UBAP2L, UBE2D1, UBE2Q1, UBN2, UBR2, UBR4, UBR5, UBTF, UFSP2, UHRF1, UPF1, USP10, USP18, USP36, USP4, USP9X, UTP18, UTP4, VASP, VAV1, VCPIP1, VDAC2, VDAC3, VIM, VPS13C, VPS26A, VPS26C, VPS29, VPS4B, VWA5A, VWA8, WAPL, WDFY3, WDFY4, WDHD1, WDR1, WDR3, WDR33, WDR81, WIPI2, WNT3A, XAF1, XPO5, XPOT, XRN1, YLPM1, YTHDF2, YTHDF3, YWHAB, YWHAG, YWHAH, YWHAZ, ZC3H11A, ZC3HAV1, ZEB2, ZFR, ZNFX1
